Paper: PMC6120240 (part 2 of 2)
Source: Rummagene, which extracts columns of genes from supplementary tables. Genes are given as human symbols even where the study used another organism, and not in the table's order.

Column: FEB4-8-1544-s001.docx-0-P1-_brain_metastases
Genes (959): OR4F5 RIMS2 OR2V1 IQSEC1 PUDP GPR141 ARV1 OR1Q1 SPATA31C2 METTL2B KCNMB3 NUTM2F ST6GAL2 GTSE1 TPTE STK32C FAM120B ZNF280D LURAP1L PSPH KDM6B ALDH16A1 KMT2C BRD9 PHF20 POTEE BCOR UNC5D FBXO2 DAG1 PML PRAMEF1 MCC ENTPD8 DSPP ATXN1 FRG2B TMEM121 OR1S1 EIF5AL1 WDR27 RIN3 CACNA1B COL18A1 CIAO3 FRG1 RFPL4A FCGBP EPG5 EGFR EPSTI1 RFPL3 LZTS3 CEP295 SYNE2 PLXNB3 GPSM2 SPPL2C TNRC6C PDC PIBF1 CPS1 EOLA1 GP6 LRRC37A ZNF181 MAP4K2 SCTR TACC2 SHISAL2A SIRPA POTEJ PKD1L1 EZR GABRQ BPIFC SNAP91 SLC2A3 DUSP12 CSMD3 GTF3C6 CTNNA2 FZD8 TAB3 POM121 XG MACC1 UPK2 CCT8L2 OR2T5 SLC10A1 GOLIM4 MUC20 NKTR PRAG1 CENPF C5orf58 TSPYL6 APC NCOR1 GPRIN1 SRRM2 CCDC57 KLF14 CYP11B1 COL24A1 NUDT11 ANKRD27 FHIP1A FRMD7 PARD3B MED26 PLXDC1 USP49 ATP8B2 RTL5 IFITM10 ZNF587 GXYLT1 CRYBG2 FTCD KCNN2 HLA-B SUPT20HL1 NHS NOTCH2 PDXDC1 PRDM9 IRAK4 HCAR3 UGT1A5 EPB41L4B RBMXL3 AGRN MAGI1 DAGLA MUC5B OR10G2 YEATS2 BEND5 SDR9C7 SLC8A2 AMER1 CD24 STARD13 LINS1 UTRN GSPT1 VTCN1 FDFT1 ENPP1 ARMCX4 CNTNAP3B KMT2B GOLGA8R SPIRE2 GCKR DCHS2 TMPRSS13 KYAT1 KRT6B FGD6 NBPF4 B3GNT3 AKAP9 ACBD5 TRIM60 IQCN APBB2 SPDYE4 EFNA4 POTEC ALDH1L2 PRSS3 LRCH2 SEC24A KRTAP5-4 LNP1 OOEP SCRIB PODXL MADCAM1 DIPK1C NRAP LUZP1 WDR87 MAGEB18 ADAM19 CROCC CNOT1 VCX GABRE CASZ1 CHD7 CEP290 FBXO47 TCP11L2 ZNF780B MYO3A CNP PFKL IL1RAPL1 AHNAK2 PHLDA1 ZSWIM5 ABCA2 SYT15 SIDT1 SEMA5A RBM45 CLEC18B MED15 MAGEE2 CDC27 ANKRD36 WDR6 POTEG RPGR KRTAP10-6 GPT TMEM51 CNDP1 TDRD6 MAP3K15 SLC11A1 RALY PLPPR2 MED16 USF3 RNASET2 DACH1 LRRC37A3 OR2T12 RNFT2 IRS1 GZMK SPATA3 ABI1 GJA5 TAF7L CHML ATP13A3 PNMA3 OR13C5 CCDC102B CDK11A KIF11 FLNB NMUR2 KDM4E OR6B3 COBL OR8G5 TJP1 TRMT2A PROKR2 FAM186A CSMD2 IGFN1 FAM43B NLRP1 LRP4 OR4M2 HERC2 NR1I2 NUP153 ATP7A CHRNA3 KRI1 DDAH1 P2RY10 POR FUT7 EVI5 HPS5 SHANK2 NAPSA TCF20 OR52E4 BCLAF1 MRNIP ZDHHC11 TAS2R31 LVRN FGL1 KLRC3 LSMEM2 FOXR2 NDOR1 TARP PIGW HOXD9 ZNF562 EIF2B3 TAGAP MFSD2A TAS2R43 NFE2L1 CFAP47 SLC16A2 SPEF2 MAML3 CDK16 RPL14 MUC12 OCSTAMP MYOT ATN1 DSP TUBA3E MYOC GADL1 E2F4 NCOA3 PIKFYVE SLC2A2 ABCA10 TAAR8 VPS13D DUS3L SAXO2 PLCXD2 KRTAP10-4 MAMDC4 FFAR3 PLA2G4A RP1L1 MAGEB10 ACSM2B MESD IQCE GOLGA8A HCFC1 MTRF1L KRTAP5-3 ZSCAN2 SYTL4 DDX51 HCK TAS2R19 TRAK1 CELA1 RTL4 RAI1 TBP UGT1A3 ARSD ARSL PIK3CG BCORL1 POTEH GRIA3 CHST15 CFAP61 TBC1D7 IFNA10 KRTAP4-1 CXADR PRB1 WFS1 POMGNT2 LGALS2 MAGEA1 ZNF83 LRRC70 PCMTD1 CDCP2 FANCC CMYA5 CCDC125 PER1 PAGE2 WDR89 TPR HRC ECI2 MAP3K4 OR51F1 PLEKHA4 NTN1 SLC22A23 TBC1D28 TLR1 KIAA0040 FBXO30 DNAJC30 SPATA31F1 GYG2 LCA5 ERO1B MYBBP1A SLC33A2 MBD1 SLC6A11 CTAG2 KRT18 ZGPAT DDHD2 OR13H1 FCMR PPEF2 TMEM43 SDHA CCDC14 CHRNA4 TLDC2 AP5S1 CALML6 MTX2 SEMA4G CTAGE15 HEG1 BTG2 PSMD9 ASPN KLHL2 TTC7A AOAH OR4C3 MYO18A CCDC74B TFB1M TPSB2 LRRC18 AK2 MAP2K3 OR2L2 MPL INCA1 KIR3DS1 UPK3A SLC8A1 ZNF223 SULT1A1 TAS1R1 KAT6B AP5Z1 P2RY4 LRRK1 POTEF SOX1 P3H1 LPIN2 CSAG1 OTOP1 NPAP1 CEP250 PRDM2 DNAH5 TAS2R46 GPR142 PKD1L2 MRPL58 ZNF273 SLC22A13 DMD AQP7 SAA1 OR8B2 ADAMTS13 ARHGAP4 ZNF285 OR2T3 NID2 MUC4 ZNF134 SIGLEC10 MAGEC1 WAC MTHFR INTS10 CNGB3 OR2T33 FCGR3A PLA2G4C SLU7 IRS4 FOXP2 KIR2DL1 GLYR1 WIPI2 CEBPA PACSIN1 GET4 MTFR1L KCNN3 TRIM65 OR10G7 OXNAD1 NOL8 KCNF1 P2RX7 QRICH2 LAMC2 MUC16 C10orf90 ZMYND8 ZNF417 MAGEC3 MAGEF1 TEX55 KRTAP9-2 SH3BGR TCEAL6 FAM120C CDC42EP1 GPR63 CCDC74A NCOA7 OR2T29 NLRP11 MICAL2 TMEM156 KCNN1 F8 EGR4 MEOX2 CCT3 LAD1 ADAM21 ZNF135 DENND4C HTR3A MTMR8 IDE PRAMEF4 EXOC3L4 IRX6 NAF1 AK8 FADS6 ODAD3 NHSL1 CNTROB ZNF443 IFT140 HTR1F USP6 BSN DGKZ SMIM29 AFAP1L2 ADNP FLG MAGEB16 KLRC2 PTPN23 KIAA1549 REG3A ATXN3L ARHGAP40 PLAT LYZL2 SCIMP KIR2DS1 IMP4 KCNAB3 MACF1 KDM6A C21orf58 SIRPB1 SLC25A10 ANO5 DAAM2 NBPF10 RBMX ZNF384 NOBOX CEP135 PCDHGB4 NSMCE2 ASCL1 WNT10A PLXND1 RHD SLC26A5 COMMD8 C1RL MYO7B ADAMTS14 PPP1R3G KCNC2 OXA1L KRT15 UPB1 ATP11C TEX11 ZFYVE27 OR2T34 EFCAB5 PCDHA4 KDF1 EPPK1 PLIN4 MAL2 KRTAP5-7 MAGEB2 URB1 KCNMA1 EVC NBPF8 IGF2R TREX1 CCDC66 SUSD2 PRH2 ALPG SLC7A3 RABGAP1 HLA-DRB1 KRTAP10-2 GPR137B RPTN PRRG3 TARBP1 SMAD6 POU3F4 UBXN11 CFAP119 NWD1 VCX2 FOXO6 VPS13A OR2T1 OSBP2 ZNF814 TDO2 BRWD3 OTOA TMIE ARHGEF28 ODAPH NPEPL1 TTLL12 PPIAL4G GUCY2F TPSD1 SRRD FOXD4L1 VBP1 ABCA1 TTN NLRP14 TLR10 TIAM2 COL6A5 PDE4DIP KMT2D CTTNBP2 SKA3 EDA2R MEF2A SEMA3D OR2T2 TRIM49C OR2T35 NRDE2 MUC6 DCAF8L2 BMP8A NUTM2G PRAMEF12 SLC25A5 TMEM184A FANCE WWC1 VIT MTOR BTNL8 CTAGE4 PARP8 ERICH6 F13B IFT70A DCP1B DNAH11 PLEKHM2 ANXA13 TPSAB1 DIAPH1 FGFR4 TCAF2 KRTAP10-7 SERPING1 SDR16C5 GPER1 REC8 SSC4D ITLN1 RAB15 NOP16 LRCH1 MUC17 LAMA5 NOC4L ZNF479 HNRNPCL2 GPRIN2 DNHD1 RAI2 RYR1 MUC2 CNST ABCB9 SLC35E2B AGAP1 MTCH2 KIAA1210 WDR13 PABPC3 MINAR2 IRF5 HLA-DRB5 ANOS1 SFRP5 TRMU OR2T27 ANKRD35 DHRS7C GPC3 BPTF TRPM5 TIMM23 MPRIP THOP1 NBPF15 ZNF717 OTOGL SLC26A2 PGR MAFA CLEC18C MAGI2 HYDIN RGS4 HMCN1 SIGLEC11 OPN1LW SERPIND1 MRPL2 PARP4 AFF3 OR4K2 RILP ANKRD30B TUBA1C CASP2 ACKR4 OR4N2 P4HTM RDH13 ESRRA MYH6 ADGB DEFB132 PIM3 MAP3K1 CTPS1 LILRB1 RTL8A SLAMF8 NEFH TAAR5 ZNF544 APBB3 LYAR ZFYVE28 DST TOP6BL ZNF500 BMP2K TBC1D25 LFNG MANF NAV2 PMS2 FANCA TMPRSS2 HIVEP3 KDM8 RPE65 RNF212 SRRM3 UBE2NL KRT2 TAS2R30 CLCN1 STEAP1B ZNF789 COL6A3 SLC16A6 FBXW10 CYP11A1 OR10G4 CCN2 CAPN13 CTSE OR4N4 RIF1 RASSF7 LCE1D ADAMTS7 BMP8B OR1D5 SLC6A15 PCDH12 HTT COA6 SSX5 C1QTNF9 ZFHX3 GALNT14 TRIOBP ENO3 OXCT2 ZBBX C12orf42 HEPH PLEC CTSA DCHS1 SLC25A43 OR2T8 SHROOM2 CRNKL1 PLBD2 PRSS1 TBC1D16 PDPR SACK1C TGM2 RNF43 ROBO4 HSPBP1 POU4F2 OR8D2 SPACA1 VWA8 PLCB4 CDC40 MAGI3 LRRTM1 MTUS2 TEX13A EFHB BAIAP2L2 TBX22 OTOG C7orf25 C16orf46 RNF212B PCDH11Y ZNF440 BMS1 TYK2 OTULINL HS6ST1 ZMAT1 ABTB1 ADAMTS17 TUBA3D CFTR DMBT1 CDON AXDND1 CACNA1D SOWAHA TNKS METTL27 TRIM16 PSPC1 SRGAP3 IL9 MRPL24 PCLO EPHX1 MYO5B SCUBE2 TPTE2 CAMKK2 MAGEA10 STK31 MAST1 TRIM23 LAMC1 GSDMA EGFL6 KIR2DL2 MIEF2 ARMC12 MUC3A MAGIX PRAMEF2 MGAM URI1 HSPG2 TCHH ANKLE1 TAF4B TMEM187 SVIL ZNF7 ZNF302 ORM1 CPD PNLIP ZCCHC8 LRP1B TGIF2LX SYNE1 HOMEZ PCSK5 POM121C PPP1R14C MAP3K9 FCRLA TANGO2 USP37 DLGAP1 MTF2 RBM23 DYNC2I2 IDI1 POF1B HLA-DQB1 CRY2 CFAP251 TANC1 CEP170 MXRA5 RBM5 ARHGAP45 RFPL4AL1 KRTAP10-10 ANKRD34C NADK MAGEB3 NPL ZIC5 USP36 KRTAP19-7 PEG3 SARM1 KRTAP10-1 PHGR1 DFFB OBSCN LRRC71 CLEC4G MAP4K5 DISP3 PER3 HRNR ASIC5 ABCA8 CCT7 SUSD4 ADGRG4 GALNTL6

Column: FEB4-8-1544-s006.docx-0-P6-_primary_tumors
Caption: genes and 73 (in 34 genes) exonic somatic variant sites, respectively, after filtration (Table **S6**)  Table S6. Mutant genes identified in P6 primar tumors and matched brain metastasis samples  Click here for additional data file
Genes (33): AR KDM5A PTCH1 RUNX1 KDR EPHA2 BCOR FH KAT6A SKIDA1 NSD1 KRAS CDKN2B TBX3 SLIT2 KMT2C MYC PTEN INPP4B TSC1 INHBA TP53 ADAM29 NF2 FANCD2 NOTCH2 MSH2 MET KMT2D FLT4 TNK2 LRP1B RGPD3

Column: FEB4-8-1544-s006.docx-0-P6-_brain_metastases
Genes (28): KMT2D ADAM29 TSC1 RUNX1 NOTCH2 RGPD3 TNK2 PTCH1 INHBA KRAS TP53 LRP1B KMT2C CREBBP SLIT2 FANCD2 TBX3 AR TAF1L FH KDR FLT4 MET MYC INPP4B SKIDA1 MSH2 NSD1

Column: FEB4-8-1544-s003.docx-0-P3-_primary_tumors
Caption: genes and 2044 (in 1017 genes) exonic somatic variant sites, respectively, after filtration (Table **S3**)  Table S3. Mutant genes identified in P3 primary tumor and matched brain metastasis samples  Click here for additional data file
Genes (984): CCDC74A AKAP6 TOP6BL INPP5B GRIK5 PSG3 OR8B3 EPHA2 KRT18 BBS9 ZNF761 OCA2 IQCE KAZN ALX4 DOCK6 KRT6A ARHGAP33 SULT1A1 EPN1 ZMYM6 MUC20 TGM5 UBN1 TMEM74B ARSD DDX20 NKX3-2 MAGEF1 CDX2 PALB2 PEX5 SELP MAMLD1 HIVEP3 PARP4 EOLA1 MPRIP OR8K1 OR8U1 FOXR2 FTO PDE4DIP KERA SIPA1L1 CSH1 IRS4 STEAP1B PRNP VBP1 RIOK1 TAB3 SLC16A14 PODXL MACF1 FIBIN TEKT1 P2RY14 CUL7 ABCA9 POP1 DSPP MAP7D2 ROCK1 GPR101 SLFN13 LMLN FBRSL1 CYBA ESRP2 OR2T27 ITPKB LARP4B POU3F4 HELZ2 ADGRF5 PCDHA7 SEC16A NAPB LNP1 LAX1 FASTK HSPD1 HELLS RAI1 DOCK4 RBM19 COL6A3 C1QTNF9 METTL2B TMEM184A ELAPOR1 TOPAZ1 HCAR3 RALY LRP2 DZIP1L HERC2 RAI2 RBM5 KRTAP1-3 C9orf50 SURF6 USP40 RBMX OR4D5 BPTF ICAM3 HECTD3 SLC5A4 CMYA5 KRTAP5-1 MAP3K15 CBLL2 GPR174 ZNF717 SLC7A6 ZNF322 SLC1A5 MAGI1 PHKB CDC50B TCEAL6 NOP16 KMT2D AGAP9 TAS2R19 DUXA SLC2A3 PIWIL2 MCM2 CREB3L3 CLEC18B KATNAL2 SDHAF1 DEFB126 HTT CCDC66 GPC4 MUC4 ATXN3L POTEF TRPM1 CELSR2 MAGEC1 SUPT20HL1 S100PBP TRIM49 SLFNL1 OR4D6 NDUFA2 ZNF506 NANOGNB MLLT6 TPSD1 PKHD1 EPB41L4A KRTAP4-12 CES1 HMGCLL1 MYT1 PEBP4 FAM20C MPHOSPH6 CRLF1 OR8D1 TMIE NUTM2F PRAMEF4 RADIL PTPN23 KIAA1210 MAK ATXN1 SCRN1 MNMIP1 OR13H1 PSPC1 MEGF6 ATP5MC3 MAGEB3 PRR32 DDI2 ALDH3B2 SSBP3 TTF2 ZPBP ATP7B DNAAF4 DACH1 FBXW4 TAS2R46 USP6 CNOT1 BRWD3 SALL3 SNAI3 GDF11 FUT4 OR4M2 TUBA3E CELA1 MAGEB2 DENND4B CLEC4G PDPR RPA4 MAP2K3 LCOR CEP170 INVS F5 MAP3K10 FCGR3A ACSL1 NUDT15 SPEF2 APOB SUMF2 FREM2 RNF212 KRTAP5-5 ZNF70 GSDMA OR6C3 DCLRE1C PAH OR11G2 HLA-DRB5 MMP14 MCTP2 PCDHGA12 OR2T35 ITPRIPL1 POTEJ PLXNB3 RPL10 TENM4 FGF13 ADGRG4 CNTNAP3B OR2M5 SKA3 OR8D4 AZU1 ALOX15B CFAP57 EFCAB12 NOL8 PNMA3 EDA2R ORM1 DNASE2B OR4N2 CHLSN ZNF486 PNN ZNF317 PRB3 SLC6A7 ALDH6A1 CLSTN2 RMP64 OR2T5 IPO4 KIR2DS1 C6 PRR30 HOXD9 PRRG3 DIAPH1 ANKUB1 TPSAB1 PIK3R4 MADCAM1 PER3 CCNYL1 FRRS1 VWF PIP4K2C NUP62CL SMYD1 MTRF1L LFNG HLA-A PHLPP2 TBC1D28 TXNDC2 PRPF40B TTC33 SLC17A9 ALG3 CPT1C LRRTM1 KLRC2 KRTAP9-2 MDGA2 UBE2NL KRT3 CHGA YJEFN3 SP110 VCX2 TNN CDCP2 OR6B3 DMBT1 GALNT11 MTFR2 ZNHIT2 NUTM2G CARD6 SLC25A43 CCDC198 CHAC2 OR2T4 VWA8 DNAAF5 GOLGA4 GLMN MAP3K4 OR13C5 MAGEA10 OR13C2 NASP MAML2 NLRP7 TRAF1 SHC1 PLEKHG5 MEF2A MAGIX DCHS1 EXPH5 PRH2 GYG2 ANO5 TUBB1 CPXCR1 ZNF320 CNN2 CASR CNDP1 ALMS1 MAFA TBC1D9 OXCT2 GLIS3 QRICH2 IL32 APCDD1L FDFT1 TMEM127 DRGX SDR9C7 KRTAP1-1 VCX3A TCP11 COMTD1 NUP98 NSMAF FCGBP PRDM16 JPH3 OSBPL6 KCNN2 AFF3 OR2T12 MRGPRX3 BMP8B OR2T29 SORBS2 PRDM6 TMPRSS3 BTN3A3 GRB10 POF1B SLC38A3 SARM1 SPARCL1 ZBTB32 RNF43 ZNF302 IFT70A AXDND1 CELA3A LGR6 PAGE2 CDK11B RPS6KA6 RFPL4AL1 FRG1 MRM2 PRMT2IP ASPN MEOX2 GINS4 TENT5A NAV1 CHST12 NEK4 CIZ1 EPG5 NOTCH2 KRT6B NACA2 MUC5B MRNIP SATL1 SYNE1 MRPL57 PHLDB1 KDM6B MAGEB18 PRAME TTN MSLN URB1 IFNA17 SLU7 ADGRV1 TAS2R43 LAD1 FOXD4L5 MUC16 BMP6 C2CD4A CCKAR AFAP1L2 GPR141 PCDHB12 MUC2 SLC35E2B LIAT1 ZNF141 SAMD9L ZNF460 BCR ARFGEF3 RECQL4 SPAG17 SFMBT1 FAM131C MANF USF3 SRP72 SSX5 NCOA4 DDX53 RBMXL3 FBL ENTR1 CTSA RTL4 ALDH1A1 TUBB8 DMD IL33R TRIM8 PCLO NYNRIN RLIM GOLGA8A SBK2 ZNF646 OR8B2 USP44 CATSPER2 MYOT NAALAD2 LRTM3 KNG1 CRYBG2 DGKH MLYCD TRIOBP GLYATL1 C2CD2L TFEB EMILIN2 OR2L5 PYCR2 CLMN WWC3 TRAK1 EP400 WDR89 ITPR3 ASXL2 SNAPC4 ZNF138 KLHL24 KIR3DS1 GTF2IRD2 HRNR GUCY2F INTS2 XYLT1 CCDC57 KRTAP4-6 KIF24 PADI4 LVRN ARMCX4 NADK RFPL4A KRTAP10-7 KCNC3 PLXNB1 ANXA13 BST1 THAP9 OR2T3 XG ACSM5 DCAF8L2 BRI3BP GRIA3 ZMAT1 GPD2 SLAIN1 ATXN3 OR1D5 RASEF KRTAP4-7 TIMM50 TAF7L PRDM9 HSD17B4 ATP11C CEP192 FFAR3 FMR1NB HSP90AA1 PRDM2 CSRNP1 SOWAHD MAGEB16 LIMK1 PKHD1L1 KCNN3 PEAK3 APBB2 PKN1 OR4C16 MESP2 WDFY4 KIAA1549 CENPF SMPD3 ADGRE2 CACNA1S TGIF2LX FBXW10 APBA1 ZFP90 COBL HPGD TNMD WDR13 URI1 MYO15A MAGEE2 ANKRD30B KRT73 GOLGA6A ZNF609 ODAD1 NBPF15 HSPA6 RHPN2 VPS13C LAMP3 OR51G2 FASTKD4 WWC2 BCLAF1 OR4N4 CNTF NCOR1 BCORL1 PDLIM1 MAP3K1 DEFB132 FRG2B POLR2F CDC27 CCDC74B DNAH2 CYB5B ACOT2 FGF3 TH RRP12 FMN2 SAA1 DENND2B ADAM21 SLC38A4 C18orf63 MST1 SYCP1 EPHA3 CNTN5 KIF13B PDZD7 FAM171B SYT15 CROT FOXE1 ZNF239 SLC12A4 RREB1 STARD9 DCP1B PARPBP XCL1 CIC PRSS1 MEIOC TIMM23 SH3TC1 ZNF527 BICC1 RSPH6A MAP3K9 TRMT112 SRRD FOXD4 ZNF626 CRMP1 RPL14 CD24 HDGFL2 MORC4 PHOX2B PCK2 SLC38A12 GCKR NOP9 SLC9A3 KRTAP4-9 PCMTD1 SPAG11B MID1 TBP KRT2 GLA IRF2BPL KIAA1143 MAGEA4 NLGN4X NUDT11 CYP26B1 BTG4 FLG KRT10 ZNF696 ADAMTS18 RTKN2 HNRNPCL2 PRSS3 DFFA POTEC TRIM47 RYR1 ATN1 NBPF8 PRAMEF2 PRDM15 PCDH12 SLC12A2 MICAL2 SFI1 ATF5 GDF2 BMP8A PDXDC1 SIGLEC11 TAS2R31 CNGB1 ZNF600 PHF12 RB1CC1 BMS1 DNMT1 FAN1 CIB1 OR51F1 SYTL4 DAGLB DGCR8 GABRP GLYR1 CIMIP6 FGFR3 LRIG1 PLIN4 KIR2DL1 ZNF384 MSH3 SMKR1 MED12L POU4F2 RFPL3 SPRR3 ZSCAN2 RALGAPA1 PPIAL4G TLR8 NPAT TMPRSS13 FAM120B TPTE SORD ZBBX CFAP91 ZBTB33 ZNF469 DRAXIN CROCC IL10RB MUC6 MFSD12 OR8D2 TARP ATP6V1G3 CMAS MYO3B SSBP1 APOBR GOLGA5 LRRC37A PDE4A ENTPD2 COL18A1 DISP1 DGKZ CSMD1 VPS13B REC8 HELZ IFT88 TPRA1 PCDH11Y DEPDC5 POTEE EDAR COL4A6 OR2T8 MAMDC4 IFNA10 CDHR4 TBC1D25 ZNF561 SEMG1 PIN4 HS6ST1 ARID5B TAS2R30 SLC7A3 NOL9 LMBRD1 ZNF692 AP5B1 CNTD1 SUN1 MUC3A GXYLT1 BEND2 PHLDA1 ARHGAP32 KLF3 C12orf42 CDHR1 CR1L PLA2G6 INTS1 CYP21A2 ZFAND2A GPRIN2 ECI2 KRTAP4-11 KLB TRIM49C OR2T2 FAM185A CLEC18C SLC26A2 MED12 SEMA7A TPTE2 NALF2 TCAF2 NRAP PCP2 FADS6 TYK2 TDG C5orf58 KRTAP5-2 PRPF38A MAGEC3 EPPK1 SLC35D3 SCN7A BRD9 CIMIP2C EIF4ENIF1 WWC1 FBXO40 PLG CFTR STK31 CD248 OR4C3 WDR87 IL7R SSC5D MYO5B KIF20A CFAP95 PLCE1 OR4B1 RTL5 MYH2 KLK10 EIF5AL1 HEPH FRZB FAM186A EMILIN1 MAGEA1 RBM23 DYNC2I2 ZNF565 LRRC37B TCEANC TNRC6A KLRC3 ZNF202 SUSD2 FLT3 CTAGE15 OTOG HOMEZ AQP7 CACNA1B RRN3 IVL CAMKK2 COPB2 ARMC9 MAST4 HSPBP1 IGFN1 UFL1 OTOA SHH ATG3 SOWAHA KRTAP4-1 PTPRB TMEM187 FBN3 KRTAP10-6 OBSCN E2F4 AHNAK2 C19orf38 RASSF8 DOP1B MRPS27 MAPKBP1 KRTAP5-7 ANKLE1 MXD3 ILDR1 ITLN2 ANKRD36 TESK2 ATP7A ARSL IFT172 RBMXL1 ERBIN OR2T33 PCDHA9 ARHGAP35 SLK MOGAT2 SRARP ESRRA CFAP90 TPSB2 REG3A OR2T34 EML4 BTN3A2 GABRE ZNF83 C8orf58 SLC25A5 MRPL1 PRKX RP1L1 ZNF732 LENG8 UTS2R OR4F5 POM121 NPEPL1 SPI1 NBPF10 TJP1 ADAMTS7 LURAP1L PCDHA8 LRP1B MUC12 CD80 HLA-DQB1 MTMR6 FAM120C CCDC63 POTEG ZFHX3 DNAH14 SPATA3 ATAD3B BRSK2 PHETA1 GGT1 LYZL2 CACNA1H OR51A4 SIRPA OR51Q1 CUBN TRPM2 CEP170B MAML3 DCHS2 CDON MUC17 PYGO2 GDAP2 CARD11 NEFH IQCH PAM TUBA3D CYLC1 SNX19 AP3B1 INPP1 INO80D KMT2C SDHA CFAP251 OR10G4 NPBWR1 PSPH CNTRL SVIL ZNF708 C12orf56 OR1S1 USP49 KRTAP10-1 PRAMEF1 SLC22A4 HCFC1 CPS1 LCE4A TICAM1 FIG4 CHRNA3 NLRC5 PKD1L2 NOSTRIN OR10G2 ANOS1 ZBED6

Column: FEB4-8-1544-s003.docx-0-P3-_brain_metastases
Genes (974): PALB2 KIAA1549 IL7R CLSTN2 TRPM2 RFPL3 ACSL1 MUC17 METTL2B ZMAT1 FFAR3 KRT73 ALDH3B2 CD80 TAS2R46 DENND2B SDR9C7 SSX5 MRPL57 SRARP CIMIP2C ZNF732 PKD1L2 GPRIN2 SPI1 MTRF1L PCDHA7 IPO4 HDGFL2 PODXL IQCE CYP26B1 GABRP TRIM49C CREB3L3 FDFT1 ATP11C OR4B1 PRDM9 PER3 CCKAR OSBPL6 EDAR ABCA9 ZNHIT2 GPR101 OR4C16 C6 CDHR1 TAS2R30 OXCT2 TIMM23 ZNF83 DCP1B ZNF486 SLC2A3 PDXDC1 CNDP1 DCHS1 MEOX2 GDAP2 SPRR3 CCDC198 FTO ROCK1 OR51Q1 COBL CDK11B HELZ2 BRI3BP DNAH2 MPHOSPH6 PARPBP SLC12A4 MED12L SRRD CHGA KDM6B SHH NBPF10 WWC3 CMYA5 LAX1 ANO5 SNAI3 KIF13B CDC50B TCEANC SRP72 KRTAP10-1 SEC16A USF3 RPA4 BMP8A MORC4 TTC33 OR10G4 RTKN2 MAP3K10 SLC5A4 DZIP1L TOMM70 PKHD1 RNF212 MOGAT2 NOSTRIN IFT70A FGF13 NPAT ENTR1 C12orf42 ECI2 GCKR TRPM1 ANKRD36 PHLDB1 SKA3 DENND4B DCHS2 SNX19 MEIOC LRIG1 DRAXIN OR2T35 LENG8 WDFY4 CBLL2 TBC1D25 OR2T34 NUP62CL DGKH HOXD9 OR10H1 CLEC18C RBM23 FIG4 POTEE FRG2B TNRC6A OR2L5 CES1 PRDM2 VWA8 KIAA1210 EPG5 CLEC18B OR8B3 PLXNB3 SEMA7A SIGLEC11 GPD2 MESP2 MAGEB16 COL6A3 GABRE KRTAP5-1 ZNF70 ZNF239 HCFC1 SORBS2 PRKX NUDT15 ZBBX GOLGA8R SCN7A LRP2 SIPA1L1 ARMC9 EPN1 MAGEF1 CCDC74B DNASE2B CCDC63 FRG1 BMS1 ARFGEF3 OCA2 APBB2 NBPF15 RPUSD1 AKAP9 THAP9 FASTKD4 KRTAP5-7 TRAF1 ATP7A ARMCX4 DRGX SYTL4 SPAG11B NADK ADGRG4 SH3TC1 BTN3A3 INTS1 DDX53 VBP1 IL33R NPEPL1 CHLSN FMN2 RTL4 LURAP1L OR6C3 HMGCLL1 TAB3 CPT1C FOXR2 ESRP2 ITPRIPL1 LFNG RASEF OR4N4 HEPH LRTM3 C15orf40 OR4M2 ARSD NANOGNB MSLN AXDND1 CFAP91 RAPSN TRIM49 ACOX2 PRDM6 SDHAF1 TAS2R31 PKHD1L1 KRTAP4-9 FASTK KRT18 PRAMEF2 ZNF561 OR6B3 OR8B2 ZNF202 CHRNA3 NKX3-2 ANKLE1 NUTM2G AP3B1 MEGF6 NEFH ZNF302 PCDHA8 SMPD3 ADAMTS16 TPRA1 RAI1 FAM120C OBSCN C19orf38 AZU1 PCDHGA12 HOMEZ PNN NOL8 CNN2 CLEC4G CELA1 SP110 ZNF696 MRPS27 SLC16A14 PRAME PHF12 ADGRF5 FCGBP ANXA13 IFT88 MAP7D2 TJP1 COMTD1 MCTP2 PDE4DIP MAGEA1 OR1S1 CYP21A2 MXD3 MAGEB2 MNMIP1 PYGO2 MAGEA4 POTEC TMEM74B POTEG DISP1 P2RY14 RTL5 ZFAND2A ZNF708 KIF24 MTMR6 MAK E2F4 CIC TEKT4 MRPL1 MAP3K1 CFAP251 CELA3A TMPRSS3 PAGE2 SOWAHA SEMG1 EMILIN1 SIRPA FAM185A ENTPD2 RREB1 EML4 LRRC37B ACSM5 RIOK1 GYG2 DNAAF5 REG3A PRPF40B MAMDC4 CHST12 CEP192 MDGA2 RMP64 ILDR1 FAM171B CSMD1 SYCP1 KLF3 LMBRD1 TMPRSS13 GPR141 MAGEB3 MAGEC3 TBC1D28 PRDM16 OR2T27 RAI2 OR2T12 ATP7B EPHA3 SHC1 ATG3 ANKUB1 MTFR2 TBC1D9 NDUFA2 CFTR URB1 BMP6 HERC2 PSG3 OR8K1 ZNF761 ALX4 SLC35E2B FBXO40 NUDT11 GOLGA8H EIF4ENIF1 GLIS3 RFPL4A CTNNB1 VPS13B PDZD7 OR2T4 TARP CS URI1 MYH2 TICAM1 MUC12 CNTF LCOR SULT1A1 ZNF141 FOXE1 RALY C12orf56 ADAMTS18 MAGIX TXNDC2 ODAD1 MAML2 KRTAP4-6 CDC27 RP1L1 AP5B1 GALNT11 MFSD12 C9orf50 NBPF8 RPS6KA6 OR2T33 DAGLB PEBP4 TTN CUL7 OTOG POM121 PLG SLC7A3 PRRG3 KLK10 PCP2 TOPAZ1 PLIN4 OR8U1 OR4F5 MUC16 KLRC2 TPSB2 GINS4 OR2T5 NAALAD2 TLR8 HSPBP1 RRN3 ZSCAN2 SLC1A5 AQP7 SLC38A3 PDE4A SALL3 CTSA OR51A4 BTN3A2 PAM TRIM8 CIMIP6 SLFN13 HLA-DRB5 TYK2 F5 ARHGAP35 GTF2IRD2 SLC12A2 PHLDA1 PHLPP2 LIMK1 SPAG17 SUMF2 SLFNL1 EMILIN2 MUC20 PRSS1 KIF20A COL4A6 ZNF138 IL10RB UBN1 CCDC57 MRM2 PIK3R4 TMIE CELSR2 EPHA2 CATSPER2 NOP9 DFFA CARD6 KIR3DS1 LGR6 TOP6BL RYR1 RADIL CRP SDHA SCRN1 CEP170 KMT2C HCAR3 HRNR NACA2 NPBWR1 MLC1 CDCP2 TUBB1 RALGAPA1 ZNF600 POF1B CTAGE15 DNAAF4 PPIAL4G PRSS3 C2CD2L KIR2DL1 DEFB132 CRMP1 BST1 TRMT112 OR4N2 MAGEB18 LNP1 EFCAB12 ATP5MC3 KIAA1143 NEK4 HTT EPB41L4A NOP16 PCDHB12 COPB2 WDR89 ERBIN SATL1 MYT1 FREM2 GOLGA6A RFX2 YJEFN3 SAMD9L PLCE1 BTG4 NLRC5 RRP12 NSMAF GLMN OR2T3 MYO3B CRLF1 NOTCH2 CYB5B RSPH6A GOLGA5 DMD OR11G2 CDON SYT15 OR2T8 INTS2 OR13C5 ZBTB33 AKAP6 WDR87 KLHL24 DOCK4 DOCK6 KATNAL2 KRTAP10-7 LRP1B IL32 ZNF626 TPSD1 DMBT1 STK31 PRR32 PLA2G6 MICAL2 GPC4 APBA1 MAPKBP1 COL18A1 KRTAP4-12 RPL14 RBM19 CR1L ATXN3L TNN GUCY2F KRTAP4-7 CFAP57 GRB10 GLYR1 FGF3 TRAK1 HSD17B4 PRAMEF1 GOLGA4 LRRTM1 MAML3 SLC9A3 CNOT1 CD24 SYNE1 SOWAHD POU3F4 DDX20 OR8D1 SLC25A5 PTPRB LRRC37A ASXL2 PRDM15 PEAK3 PRB1 DNMT1 ZNF565 CCDC74A KAZN RECQL4 FLG CFAP90 TPTE2 MYOT CXorf58 ADGRV1 ITLN2 ZNF320 GLYATL1 C5orf58 KMT2D ZBED6 SLC38A4 TUBA3D IVL DNAH14 XG ZBTB32 GSDMA QRICH2 KLRC3 MUC3A SLC6A7 RBM5 KERA TMEM184A CDX2 SAA1 ADAMTS7 TPSAB1 DGCR8 LIAT1 KRT6A NCOR1 RNF43 OR8G5 TGIF2LX KRTAP1-1 PHOX2B PLEKHG5 HLA-A KRTAP4-1 KRT6B EVPL HECTD3 FAM20C ATXN3 CEP170B RBMX DEFB126 DOP1B TEKT1 DCLRE1C FRRS1 ASCL1 FCGR3A DIAPH1 MEF2A MRGPRX3 CYLC1 LARP4B SP5 MAP3K4 TNMD S100PBP MMP14 TFEB IQCH CNTNAP3B TRIM47 JPH3 CRYBG2 TPTE SVIL KCNN3 PCDH12 ZNF717 CFAP95 FADS6 ZNF506 MLYCD PCK2 PHKB CSRNP1 MED12 CUBN KRTAP5-2 WWC1 ZNF692 SFI1 PCDHA9 INVS ATXN1 TAS2R19 HIVEP3 PLXNB1 SUPT20HL1 CACNA1S MPRIP ZFHX3 VCX3A DUXA ALG3 MRNIP BMP8B CNGB1 CYP2D6 APC2 OR1D5 ITPR3 CASR CCDC66 KRTAP5-5 ALDH1A1 LMLN KLB ICAM3 ATF5 OR4C3 PCMTD1 MYO15A STARD9 CPS1 ORM1 APCDD1L ZDHHC11 ARHGAP33 HSPD1 CNTD1 NUP98 MAFA SPARCL1 CROT DACH1 PTPN23 PRPF38A SELP MAP3K9 FAM120B SPEF2 SUN1 TUBA3E SSBP3 OR4D5 GLA NAV1 ZNF527 SLC26A2 SFMBT1 ELAPOR1 FMR1NB GRIA3 RFPL4AL1 EDA2R SLC38A12 IFNA10 AHNAK2 NYNRIN MSH3 ZPBP TH UTS2R ATAD3B IFT172 OR51G2 GPR174 OR2M5 NCOA4 POP1 PRMT2IP HS6ST1 SSC5D PDLIM1 ANOS1 SLC22A4 ANKRD30B INPP1 PYCR2 TMEM127 SORD MUC4 WDR13 RASSF8 REC8 UBE2NL OR2T2 OR8D4 CHAC2 USP6 DSPP TCAF2 OR4D6 UFL1 BEND2 POLR2F BICC1 VCX2 SSBP1 OR13C2 ERICH6 CMAS RB1CC1 SBK2 MST1 HPGD LVRN TENM4 ASPN SPATA3 OR13H1 PKN1 KCNN2 KRT2 LCE4A PARP4 SLC7A6 PSPH DDI2 ARSL PIWIL2 CLMN OR2T29 TRIOBP POU4F2 SLK PCLO TIMM50 CDHR4 FBN3 HELZ FBXW4 SMKR1 MAGEA10 ALDH6A1 DCAF8L2 PCDH11Y ARHGAP32 MCM2 KRTAP4-8 DEPDC5 CENPF CACNA1B POTEF TAS2R43 NLGN4X AGAP9 SNAPC4 MAP3K15 C8orf58 PRR30 HNRNPCL2 USP49 TAF7L CACNA1H ALMS1 CD248 ZNF469 CPXCR1 MID1 CIZ1 MAGI1 ZFX PNMA3 EIF5AL1 USP44 SMYD1 SLC25A43 CDH17 PRAMEF4 OTOA NOL9 FAM186A SURF6 AFF3 CNTRL INPP5B GOLGA8A FOXD4L5 ZNF322 IGFN1 NLRP7 KRT3 APOBR MUC5B GRIK5 AFAP1L2 FLT3 FAN1 INO80D EPPK1 KIR2DS1 MUC6 POTEJ TMEM187 OR8D2 NASP EXPH5 ZNF460 FGFR3 USP40 RPL10 BCORL1 IRS4 MANF ATP6V1G3 WWC2 TTF2 FBXW10 PAH OR51F1 MAP2K3 NAPB KRTAP9-2 ITPKB CNTN5 VWF ZNF646 LAD1 ZNF609 ZNF317 PRNP TGM5 CIB1 CCNYL1 DMRTA2 FRZB RHPN2 NRAP ZMYM6 BBS9 FIBIN MAGEE2 MAMLD1 HLA-DQB1 GDF2 SUSD2 PADI4 MLLT6 HSPA6 HSP90AA1 RBMXL3 PIP4K2C IRF2BPL SLC17A9 MACF1 LYZL2 EP400 XCL1 PSPC1 STEAP1B IFNA17 EOLA1 NUTM2F ADAM21 GGT1 LAMP3 SLU7 VPS13C FOXD4 CROCC KNG1 CARD11 SARM1 ATN1 C18orf63 FBL TCEAL6 MAGEC1 ARID5B BPTF C1QTNF9 BRWD3 TESK2 KRTAP1-3 TBP ZFP90 BCLAF1 FBRSL1 NALF2 APOB ESRRA PRH2 PHETA1

Column: FEB4-8-1544-s004.docx-0-P4-_primary_tumors
Caption: genes and 70 (in 48 genes) exonic somatic variant sites, respectively, after filtration (Table **S4**)  Table S4. Mutant genes identified in P4 primary tumor and matched brain metastasis samples  Click here for additional data file
Genes (47): TCF7L2 BIRC5 GNAQ MAML2 PTEN TP53 NF1 ADAM29 CDKN2A MSH2 PKD2 BRCA2 MEN1 RGPD3 EOMES FLT1 FANCD2 EP300 KEAP1 RUNX1 FAM135B EGFR PALB2 BCOR KMT2A RGPD4 MSH6 FAT1 RPTOR ERRFI1 PDGFRA KMT2C ATXN1 ERBB3 SPTA1 PRKDC ATXN2 FANCA MLH1 MDM2 FOXP2 ATRX BRAF NOTCH2 ARID1B TGFBR2 TSC1

Column: FEB4-8-1544-s004.docx-0-P4-_brain_metastases
Genes (33): EGFR KMT2D MDM2 MSH2 FANCD2 PKD2 BRCA2 ARID1B TCF7L2 KEAP1 RGPD3 KMT2A FAT1 AR FAM135B RUNX1 RPTOR TP53 NOTCH2 KMT2C RGPD5 NF1 FLT1 RGPD4 ATRX TGFBR2 LRP1B CYLD TSC1 ADAM29 FANCA BCOR PRKDC
